Paper: PMC2861033
Source: Rummagene, which extracts columns of genes from supplementary tables. Genes are given as human symbols even where the study used another organism, and not in the table's order.

Column: 1471-2407-10-114.nxml--Gene_name
Caption: We next chose five proteins (CHL1, ORM**2**)  List of proteins and their abundance ratios between cancer and controlCHL1ORM2CD14BTDGPX3
Genes (5): ORM2, CD14, BTD, GPX3, CHL1
